Paper: PMC4728406
Gene lists read by software from the paper's tables and supplementary files (Rummagene). Names were converted to human gene symbols, whatever the organism studied; row order is not kept.

Column: ncomms10258-s3.xlsx-Table_S2-Unnamed_1
Caption: Supplementary Data 2Genes down regulated and up regulated by KLF2 knockdown in RPMI8226 cells
Genes (225): ABCC5, ABHD6, ACP3, ACVR2B, ADAM9, AGPS, AKIRIN1, AKR1C3, AMMECR1, APBB2, ATP8A1, ATP8B1, AZGP1, BACE2, BAIAP2, BAMBI, BCL6, BEX5, BIRC3, BKGD, BMP2K, BMP6, BRWD1, BRWD3, C12orf76, C2CD2, CAND1, CCDC39, CCNB2, CCND1, CD72, CDC37, CELF1, CFL2, CHIC1, CHN2, CLDND1, CNOT6, COMMD2, CRELD2, CTDSP2, CTH, CUL5, CXCL10, CXCL9, DDHD1, DDIT3, DDX3Y, DEGS1, DENND1B, DEPTOR, DHCR24, DIPK1A, DNAJC9, DSCC1, E2F2, E2F7, EIF2AK2, EIF4E3, EPB41L1, ESRP1, ETV5, FAM171A1, FAM241A, FCRL5, FLNB, FOSL2, FOXM1, FOXN3, FUS, FUT3, GALNT2, GBP1, GDAP1, GFPT1, GLS, GMFB, GPR171, GSAP, GTF2E2, GULP1, GXYLT1, HERC5, HSPE1, IFI27, IFI44, IFI44L, IFI6, IFIH1, IFIT1, IFIT2, IFIT3, IFITM1, IGF1R, INAVA, IRF4, IRF9, ISG15, ITGB7, ITGB8, JDP2, JUP, KLF2, KLHL15, KLHL18, LILRA2, LITAF, LMAN2, LRP11, LSM5, MAMDC2, MANEAL, MCAM, MCM6, MDH1, MED13, MKNK1, MRPL21, MTMR1, MTMR9, MX1, MX2, MYCN, NECAP1, NF2, NKAIN2, NLRP7, NPHP1, NQO1, OAS1, OAS2, OASL, OSTM1, P2RY6, PARP14, PARP9, PDE12, PGM2L1, PHC3, PHF11, PLEKHA1, PLEKHB2, PMS1, POGLUT2, PPP1R18, PRKACB, PRMT1, PRSS2, PSME3, R3HDM2, RAB30, RALBP1, RBBP4, RBBP5, RGS1, RIGI, RNF10, RNF141, RNF144B, RPGRIP1L, RRP1B, SAMD9, SAMD9L, SCAMP1, SCAMP2, SCO2, SDC2, SKP2, SLC11A2, SLC16A6, SLC2A5, SLC4A7, SLFN5, SMARCA2, SMIM14, SMIM15, SNN, SNX24, SPA17, SPTSSA, SSR1, STAT1, STIP1, STK26, STUB1, STX6, STYX, SYTL1, TARBP1, TDRD7, TEX19, TFAP2C, TGFA, THEMIS2, TMEM129, TMEM39B, TMEM41B, TNFAIP8, TNFRSF17, TNFSF10, TNIP2, TNRC6B, TOM1L1, TOR1AIP2, TRIB3, TRIM22, TRNT1, TSC22D3, TSEN2, TUSC2, TWF1, TYMP, UQCC2, VAPA, VTA1, WDR1, WDR4, WWC3, XAF1, ZBED4, ZBP1, ZBTB18, ZNF362, ZNFX1, ZP1

Column: ncomms10258-s2.xlsx-Table_S1-Unnamed_1
Caption: Supplementary Data 1Genes down regulated and up regulated by KDM3A knockdown in RPMI8226 cells
Genes (539): ABHD6, ACP3, ACSL1, ADAM23, ADAMTS1, ADAMTS17, ADGRE1, ADGRG5, AGPAT3, AIFM2, AK2, AKIRIN1, AKR1A1, ALDH1L2, ALG13, ALG14, ALG2, AMMECR1, AMPD3, ANKH, ANKRD46, ANXA6, AP1S3, APBB2, APOL3, ARFGEF3, ARHGAP17, ARID1B, ARK2N, ARSB, ASNS, ASS1, ASXL1, ATF4, ATF5, ATP1A1, ATP1B1, ATP2B4, ATP8A1, ATXN1, AVEN, AZGP1, BACE2, BBC3, BBIP1, BCAT1, BCL2, BCL3, BCL6, BEST3, BHLHE41, BIRC3, BIRC5, BMAL2, BNIP3L, BRAF, BRWD3, BTG3, BTN3A1, C12orf43, C21orf91, C6orf120, CAND1, CCDC126, CCDC39, CCND1, CCNDBP1, CCR2, CCT6B, CD36, CDC25A, CDC37, CDC40, CDH19, CDK2AP1, CEBPB, CEP128, CEP57, CFAP263, CFL2, CHAC1, CHD2, CHI3L1, CHIC1, CHKA, CHRM3, CHRNA6, CHST11, CIITA, CIMAP1B, CINP, CIRBP, CLDN12, CLDND1, CLEC2B, CLEC7A, CLIP1, CMTM4, CNOT7, COTL1, CPEB2, CREB3L4, CSNK1A1, CSTA, CT83, CTH, CUL5, CXCL10, CXCL12, CXCL9, CYB5R1, DDIT3, DDIT4, DDR2, DDX3X, DDX3Y, DEGS1, DENND6A, DGAT2, DGKE, DHTKD1, DHX40, DIPK1A, DNAJC19, DNAJC5, DTX3L, DUSP22, DYRK2, E2F7, EDEM1, EHD4, EIF2AK2, EIF3A, EIF4E3, EIF4EBP2, ELK4, ERCC1, ERN1, ESRP1, ETS2, ETV5, EXOC5, FAABTP, FAM117A, FAM171A1, FAM241A, FAM32A, FAM3B, FANCB, FASTKD5, FBXO21, FBXO32, FBXO8, FCRL4, FNBP1, FRAT1, FUS, FUT1, FUT3, FYN, FYTTD1, G0S2, GAB1, GALNT2, GATAD2B, GBP1, GBP2, GCLM, GDAP1, GIT2, GLS, GMFB, GNA12, GPR157, GPR171, GPT2, GRK3, GSAP, GTF2E2, HDDC2, HERC5, HK2, HMGB1, HNRNPA0, HNRNPUL1, HOOK3, HSDL1, HSPA13, HSPE1, HUS1B, IDH3A, IFI27, IFI35, IFI44, IFI6, IFIT1, IFIT2, IFIT3, IFITM1, IFT20, IFT38, IGF1R, IL10, IL10RA, IL40, IMPDH1, INHBE, INPP5F, INSIG1, IPO4, IPO9, IRF4, IRF7, IRF9, ISG15, ITFG1, ITGB7, ITGB8, JAK2, JAZF1, JDP2, JMY, JUNB, JUP, KATNAL1, KAZN, KCTD12, KDELR2, KDM3A, KDSR, KIAA1191, KIF15, KIF21B, KLF2, KLHL18, KLHL20, KLHL6, KRCC1, KRT15, LAMP3, LAMTOR5, LAPTM5, LIG4, LMBR1, LMF1, LNPK, LRP12, LRRC28, LSM14A, LSS, LTBP3, LTF, LYN, LYPLA2, LYSMD3, LZTFL1, MAL, MAN2A1, MAP1B, MAP3K3, MARCKSL1, MBLAC2, MBNL1, MCUB, MDH1, MDM4, MED13, MED20, MED27, MIA3, MIB1, MIER3, MIS18A, MKNK1, MMAB, MOSPD1, MPDU1, MPG, MPZL3, MRPL21, MRPS6, MSMO1, MTHFD1L, MTMR2, MX1, MX2, MYCN, MYLK, MYO10, MYO1D, MYO5A, NASP, NCAM2, NCF4, NCOR2, NDST1, NEDD1, NEIL3, NF2, NFAT5, NFE2L1, NFKBIZ, NLRP7, NOA1, NRIP1, NSD2, NSMAF, NUP58, NXT2, OAS1, OAS2, OAS3, OASL, ODF2, OGT, OLFML2B, P2RY6, PARP12, PARP9, PARPBP, PBX3, PBXIP1, PCK2, PCMTD1, PCYOX1, PDE12, PDE3B, PDE5A, PDIA5, PDK1, PDS5A, PEA15, PEX13, PEX19, PGAM5, PGM2L1, PHGDH, PICALM, PIGN, PIH1D1, PIK3C2A, PIK3R2, PIP5KL1, PLAC1, PLAUR, PLCB1, PLCL1, PLEKHF2, PLP2, PLPP6, PLSCR1, PLXNC1, PNO1, PNPLA8, POLR3G, PPP4R3B, PRDM5, PRKACB, PRORP, PRR15, PSAT1, PSPH, PTP4A1, PXMP2, RABEP2, RALBP1, RANBP1, RASSF3, RASSF5, RBBP5, RBFOX2, RBMS1, RC3H2, RCN2, RDX, RECQL, REST, RFTN1, RGS1, RHOQ, RIGI, RIOK2, RMI2, RND3, RNF126, RNF144B, RNF149, RNF187, RNF220, RPRD1B, RPS6KA3, RRBP1, RRP1B, RSF1, RUNX2, RWDD2B, SAMD9L, SAMHD1, SATB1, SCO2, SEC23A, SEL1L, SENP6, SERP1, SESN2, SFN, SFXN1, SGK1, SH2D3C, SH3BGR, SHANK2, SHFL, SHMT2, SIMC1, SLAIN2, SLC11A2, SLC12A2, SLC16A6, SLC2A5, SLC35B4, SLC35D1, SLC38A5, SLC39A6, SLC43A1, SLC44A1, SLC61A1, SLC6A6, SLC7A11, SLC9A6, SLCO3A1, SMARCA2, SMIM14, SNAPC1, SNN, SNTB1, SOCS3, SPANXC, SPAST, SPHK1, SPTBN1, SSX2IP, ST3GAL1, STAT1, STAT3, STC2, STEAP3, STIMATE, STOM, STUB1, STX12, STX6, SUB1, SUMF1, SYCP3, SYNGR2, SYTL1, SZRD1, TBC1D16, TBC1D31, TBL1X, TBPL1, TDRD7, TENT4B, TFEC, THADA, TIA1, TIGAR, TIMM10B, TLNRD1, TM9SF3, TM9SF4, TMEM126B, TMEM129, TMEM170A, TMEM181, TMEM182, TMEM187, TMEM231, TMEM267, TMEM64, TMTC4, TNFAIP1, TNFAIP8, TNFRSF17, TNFSF10, TNIP1, TNKS2, TNRC6A, TOM1L1, TOR1AIP2, TPRG1L, TPST2, TRAK2, TRIB3, TRIM22, TSC22D3, TSEN15, TSEN2, TTN, TUBE1, TUBGCP3, TUSC2, TVP23B, TWSG1, TYMP, UBALD2, UBE2H, UBE2V2, UBE2W, UBE4B, UQCC2, USP18, VAMP3, VAPA, VTA1, VWA5A, WARS1, WDR26, WIPF1, WSB2, WTAP, XAF1, XK, YRDC, ZBP1, ZBTB18, ZBTB4, ZCCHC14, ZDHHC17, ZDHHC18, ZHX1, ZNF165, ZNF174, ZNF222, ZNF362, ZNF559, ZNF614, ZNF616, ZNF814
